Paper: PMC9239240
Gene lists read by software from the paper's tables and supplementary files (Rummagene). Names were converted to human gene symbols, whatever the organism studied; row order is not kept.

Column: mbio.00819-22-s0009.docx-0-Gene_name
Genes (11): STOM, PODXL, TSPAN8, ICAM1, VNN1, MUC1, GGT1, CAV1, NCSTN, DPP4, ENPEP
